Paper: PMC13658931
Source: Rummagene, which extracts columns of genes from supplementary tables. Genes are given as human symbols even where the study used another organism, and not in the table's order.

Column: v1.xml-TABLE_1-Gene
Genes (6): ATM, SLC22A1, SLC22A2, SLC22A3, SLC47A1, SLC47A2

Column: v1.xml-TABLE_2-Gene
Genes (8): PNPLA3, SLC2A1, SLC2A2, SLC2A4, SLC2A9, SLC5A2, UGT1A9, UGT2B4
